Paper: PMC6277705
Gene lists read by software from the paper's tables and supplementary files (Rummagene). Names were converted to human gene symbols, whatever the organism studied; row order is not kept.

Column: fimmu-09-02747.nxml--NFAT_family_member
Caption: briefly summarized the role of each NFAT family proteins in T cell immunity (Table **1**)  NFAT family in T cell immunityNFAT1NFAT2NFAT3NFAT4NFAT5
Genes (5): NFAT5, NFATC1, NFATC2, NFATC3, NFATC4
